Paper: PMC4143678
Source: Rummagene, which extracts columns of genes from supplementary tables. Genes are given as human symbols even where the study used another organism, and not in the table's order.

Column: 1753-6561-8-S1-S66.pdf-3-Gene
Genes (16): BTD C1QBP COL5A3 CYP1A2 DNASE1L3 KRT23 LEPR LRP8 MAP4 MTRR NEXN RAI1 RHOD SAT2 SUMF1 TCIRG1
